Paper: PMC3137001
Gene lists read by software from the paper's tables and supplementary files (Rummagene). Names were converted to human gene symbols, whatever the organism studied; row order is not kept.

Column: CG-12-154.nxml--Nearest_Gene
Caption: **1**  Sixty-One Common Gene Variants at 58 Loci are Associated with Obesity Phenotypes at a Genome-Wide Level of Significance (P < 5 x 108)FTOMC4RPCSK1CTNNBL1TMEM18GNPDA2SH2B1KCTD15MTCH2NEGR1NPC1MAFPTERPRLSEC16BETV5AIF1BDNFFAIM2SDCCAG8TNKSTFAP2BMSRALYPLAL1NRXN3C12orf51GPRC5BBPOMCMAP2K5GIPRFANCLTNNI3KLRRN6CFLJ35779SLC39A8TMEM160CADM2LRP1BPRKD1MTIF3ZNF608PTBP2TUBHMGA1RSPO3VEGFATBX15/WARS2NFE2L3GRB14DNM3/PIGCITPR2/SSPNLY86HOXC13ADAMTS9ZNRF3/KREMEN1NISCH/STAB1CPEB4
Genes (50): ADAMTS9, AIF1, BDNF, CADM2, CPEB4, CTNNBL1, ETV5, FAIM2, FANCL, FTO, GIPR, GNPDA2, GRB14, HECTD4, HMGA1, HOXC13, KCTD15, LINGO2, LRP1B, LY86, LYPLAL1, MAF, MAP2K5, MC4R, MSRA, MTCH2, MTIF3, NEGR1, NFE2L3, NPC1, NRXN3, PCSK1, POMC, PRKD1, PRL, PTBP2, PTER, RSPO3, SDCCAG8, SEC16B, SH2B1, SLC39A8, TFAP2B, TMEM160, TMEM18, TNKS, TNNI3K, TUB, VEGFA, ZNF608
